Gene lists read by software from the paper's tables and supplementary files (Rummagene). Names were converted to human gene symbols, whatever the organism studied; row order is not kept.

Genes (20): VEGFA, CCR5, PROCR, NFYB, CXCL11, MX1, MMP12, PSMD5, RFX5, SST, SEMA3A, PLAU, PLCG2, IL1R2, SEMA4A, TLR1, JUN, CD40, LTBR, PI3
Column: ott-12-7005.nxml--IRG_1
Caption: of 40 unique IRGs and 27 of them are Antimicrobials and Cytokines related molecules (**Table 1**)  Model information about IRGPIVAV3PSMD7ABCC4RASGRP1NR1H3ICAM2GHRMALT1MDKPDGFAAHNAKCECR1BMP7FGFR1TNCIL20RATGFBR2IL13RA1NR3C2NR1D2

Genes (20): ABCC4, IL20RA, NR3C2, VAV3, ICAM2, RASGRP1, PDGFA, ADA2, TGFBR2, IL13RA1, TNC, MALT1, PSMD7, FGFR1, MDK, BMP7, NR1H3, GHR, NR1D2, AHNAK
Column: ott-12-7005.nxml--IRG_2

Paper: PMC6718165
